Paper: PMC10776410 (part 2 of 2)
Gene lists read by software from the paper's tables and supplementary files (Rummagene). Names were converted to human gene symbols, whatever the organism studied; row order is not kept.

Column: 41375_2023_2074_MOESM3_ESM.xlsx-DEG_NK_co-culture-Unnamed_7
Caption: Supplementary Data 2
Genes (492): ABCE1, ACOT7, ACTB, ACTG1, ADO, ADRM1, AFAP1L2, AHI1, AHNAK, ANAPC11, ANP32B, ANP32E, APEX1, APOBEC3H, APRT, ARL4C, ARPC4, ATAD3A, ATIC, ATP5MC1, ATP5MC3, ATP5MF, ATP5PF, ATP6V0B, AURKAIP1, B2M, BANF1, BCL2L1, BCL2L11, BCLAF1, BHLHE40, BLOC1S1, BOLA3, BRIX1, BZW1, BZW2, C19orf53, C1QBP, CACYBP, CAD, CALR, CAMK1, CAPRIN1, CCDC124, CCDC167, CCDC6, CCL1, CCL4, CCL5, CCND2, CCT2, CCT3, CCT4, CCT5, CCT6A, CCT7, CCT8, CD247, CD320, CD3E, CD52, CD63, CD7, CD82, CD83, CD99, CDK4, CDK6, CEBPD, CENPX, CHCHD10, CHCHD2, CHD4, CHEK1, CHST12, CIAO2B, CIP2A, CLEC2B, CLIC1, CLIC3, CLSPN, CMSS1, COA4, COPRS, COX17, CPNE7, CREM, CRTAM, CSF1, CST7, CTSD, CYBA, CYC1, CYCS, DARS1, DCTPP1, DDX1, DDX21, DDX39A, DDX49, DESI1, DHX9, DNAJA1, DNAJC9, DNMT1, DNPH1, DTYMK, DUSP4, DUT, EBI3, EBNA1BP2, EEF1B2, EEF1E1, EEF2, EIF2S1, EIF2S2, EIF3A, EIF3B, EIF3I, EIF3J, EIF4A1, EIF4G1, EIF4G2, EIF5, EIF5A, EIF5B, EIF6, EMG1, ENO1, ENTPD1, EPRS1, ERCC1, ERN1, EVI2B, EVL, EXOSC3, EXOSC8, FABP5, FAM162A, FAM174C, FARSA, FARSB, FCER1G, FEN1, FKBP4, FLNA, FUBP1, G3BP2, GADD45B, GADD45GIP1, GALE, GDI2, GGCT, GIMAP7, GINS2, GMPS, GNL3, GNLY, GPATCH4, GPX4, GSPT1, GSTO1, GTF3A, GTF3C6, GTPBP4, GZMA, GZMK, HBG1, HBG2, HCST, HDGFL3, HEG1, HLA-A, HLA-C, HLA-E, HMGB1, HNRNPAB, HNRNPD, HNRNPM, HNRNPU, HOPX, HSP90AA1, HSP90AB1, HSPA4, HSPA5, HSPA8, HSPD1, HSPE1, HSPH1, IER3, IFNG, IFRD2, IL2RA, IL32, ILF3, IMMT, IMP4, IMPDH2, ITM2B, JAK1, JUND, KIF2A, KIF3A, KLRB1, KLRC3, KLRD1, KLRK1, LAIR2, LAPTM5, LARS1, LDHA, LGALS1, LIMD2, LMNA, LRPPRC, LSM4, LSM6, LSP1, LST1, LTA, LUC7L2, MACROH2A1, MAGOHB, MANF, MCM3, MCM4, MCM5, MCM6, MCM7, MDH2, METTL1, MICOS13, MIF, MIIP, MPHOSPH10, MRPL12, MRPL20, MRPL24, MRPL27, MRPL37, MRPL4, MRPL41, MRPL52, MRPL57, MRPS12, MRPS16, MRPS23, MRPS25, MRPS34, MRPS35, MRTO4, MSH2, MT-CO1, MT-CYB, MT-ND2, MT-ND5, MTHFD2, MXD4, MYBBP1A, MYO1F, NAA10, NAA15, NAP1L1, NASP, NDFIP2, NDUFA10, NDUFAB1, NDUFAF8, NDUFS6, NDUFV1, NEK6, NHP2, NIFK, NINJ1, NIT2, NKG7, NME1, NME2, NOL7, NOLC1, NONO, NOP14, NOP56, NOP58, NPM1, NPM3, NPW, NSA2, NTRK2, NUCKS1, NUCLEOLIN, NUDC, NUDT1, NUDT5, OAZ1, OPTN, ORC6, OSTF1, OXCT1, P2RX4, PA2G4, PABPC4, PAICS, PARK7, PCNA, PDAP1, PDCD11, PDCD5, PDIA6, PFDN2, PFDN6, PGAM1, PGP, PHB1, PHB2, PHLDA1, PITPNB, PKM, PLAAT4, PNN, PNRC1, POLD2, POLE3, POLR2H, POLR2K, POLR2L, POMP, PPA1, PPAN, PPIA, PPIL1, PPM1G, PPP1R14B, PRDX1, PRKDC, PRMT1, PRPF4, PRPF40A, PRRC2C, PSMA1, PSMA2, PSMA3, PSMA7, PSMB5, PSMB8, PSMC3, PSMD1, PSMD12, PSMD14, PSMD7, PSMD8, PSME2, PSME3, PTGES3, PTMA, PTPRC, PUM3, PYCARD, PYCR1, RAB5IF, RABAC1, RAN, RANBP1, RARS1, RBFA, RBM17, RBM25, RBM8A, RBPJ, RGS16, RPA3, RPL10A, RPL15, RPL17, RPL28, RPL35, RPL36A, RPL5, RPL6, RPL7L1, RPLP0, RPS15A, RPS16, RPS17, RPS18, RPS19, RPS2, RPS26, RPS27, RPS6, RRM1, RRM2, RRP1, RRP7A, RRS1, RSL1D1, S100A10, S100A4, S100A6, SAMSN1, SDF2L1, SEC61B, SEMA4A, SERBP1, SET, SH3BGRL3, SHMT2, SIVA1, SKP1, SLC1A5, SLC25A3, SLC3A2, SLC75A1, SLFN5, SLIRP, SMC2, SMS, SNRPA1, SNRPB, SNRPD1, SNRPD3, SNRPE, SNRPF, SNRPG, SRM, SRP9, SRRM1, SRSF1, SRSF10, SRSF2, SRSF3, SRSF7, SSBP1, SSRP1, ST13, STIP1, STK17A, STOML2, SUPT16H, SUSD3, SYNCRIP, SYNE1, TALDO1, TARS1, TC2N, TCERG1, TDG, TIMCC, TIMM8B, TIPIN, TMEM106C, TMSB10, TMSB4X, TNFRSF18, TNFRSF1B, TNFRSF4, TNFRSF9, TNFSF10, TNFSF4, TOMM22, TOMM40, TOMM5, TPI1, TPM3, TPT1, TRAF1, TSR1, TUFM, TXN, TYMS, TYROBP, UBE2M, UBE2T, UQCC2, UQCC6, UQCRQ, USP1, USP10, VASP, VCP, VDAC1, WDR43, WDR75, XRCC5, XRCC6, YBX1, YPEL1, YPEL3, ZBTB32, ZNF593, ZNF683, ZWINT

Column: 41375_2023_2074_MOESM3_ESM.xlsx-DEG_NK_co-culture-Unnamed_14
Caption: Supplementary Data 2
Genes (131): ABCF2, ADGRE5, BATF3, BCL2A1, BCL2L1, BCL2L11, BHLHE40, BIRC3, BLOC1S6, C15orf40, CCDC32, CCDC85B, CCND2, CCT7, CD82, CD83, CDK2AP1, CDK6, CENPU, CHRAC1, CISH, CLSPN, COX17, CREM, CRTAM, CSF2, DCTPP1, DDHD1, DHRS3, DIMT1, DNAJA1, DUSP2, DUSP4, EBI3, EGR2, EIF3L, EXOSC5, FABP5, FGFBP2, FKBP4, GADD45B, GINS2, GPATCH4, GPS2, GPX4, GTF3A, GZMB, HBG1, HBG2, HELLS, HSPH1, IFNG, IL2RA, IPO5, IRF8, LIM2, LMNB2, MAF1, MCM6, MCM7, METRN, MIF, MRPL17, MRPL52, MRPS23, MT-CO1, MT2A, NDUFAF8, NFKB1, NFKB2, NIBAN1, NIFK, NINJ1, NOP56, NR2C2AP, NUCLEOLIN, NUDT8, P2RX5, PCNA, PIM3, PIN4, PKM, POLD2, POLR1F, POLR2K, PPP4R2, PSMA6, PSMC5, PSME2, PTMA, RAB5IF, RAD23A, RAMP1, RCN1, REL, RGS16, RNASEH2C, RPA3, RPF1, RRAS2, RRP7A, RRS1, SEC11C, SERBP1, SIVA1, SLC25A19, SMC3, SNRPB, SNRPF, SNX11, SQOR, STIP1, STX11, TCTN3, TIMM13, TIMM9, TMEM109, TMSB4X, TNFRSF18, TNFRSF4, TNFRSF9, TRAF1, TRMT6, TYROBP, UHRF1, UMPS, UTP14A, WDR12, WDR77, ZBTB32, ZNRD2

Column: 41375_2023_2074_MOESM3_ESM.xlsx-DEG_NK_co-culture-Unnamed_21
Caption: Supplementary Data 2
Genes (436): ABCE1, ABCF2, ACAA2, ACADVL, ACOT13, ACTB, ACTG1, ADGRE5, AFAP1L2, AGPS, AHNAK, ANXA11, APEX1, APRT, ARL4C, ATAD5, ATIC, ATP1B3, ATP5MC1, ATP5MC3, ATP5MF, B2M, BANF1, BBLN, BCL2, BCL2L1, BCL2L11, BCL7C, BHLHE40, BIRC3, BOLA3, BRCA1, BRIX1, BST2, BTG1, C19orf53, C1QBP, CACYBP, CALR, CBX1, CBX3, CBX5, CCDC85B, CCL5, CCND2, CCT2, CCT3, CCT5, CCT6A, CCT7, CD151, CD38, CD82, CD83, CDC37, CDK4, CDK6, CEBPZ, CHCHD10, CHCHD2, CHEK1, CHORDC1, CIAO2B, CKS1B, CLIC3, CLSPN, CMTM6, COPRS, COX17, COX20, COX6A1, COXFA4, CREM, CRTAM, CSF2, CTPS1, CYB5A, CYCS, DAD1, DBI, DCTPP1, DDX1, DDX21, DDX39A, DEK, DHRS3, DKC1, DNAJA1, DNAJB11, DNMT1, DTD1, DTL, DUS1L, DUSP2, DUSP4, DUT, EBI3, EBNA1BP2, EBP, EEF1E1, EGR2, EIF2AK2, EIF2S1, EIF3A, EIF3D, EIF4A1, EIF4G1, EIF5A, EIF5B, EIF6, EMG1, ENO1, ENTPD1, EOLA2, EPRS1, ETFA, EVL, FABP5, FARSA, FBL, FCER1G, FEN1, FEZ1, FGFBP2, FKBP4, FTL, GADD45B, GGCT, GIMAP7, GINS2, GLRX2, GNG5, GNL3, GNLY, GPATCH4, GPX4, GRPEL1, GSTP1, GTF3A, GZMB, HACD3, HBG1, HBG2, HELLS, HIRIP3, HMGB1, HNRNPA3, HNRNPAB, HNRNPDL, HSP90AA1, HSP90AB1, HSPA5, HSPA8, HSPB1, HSPD1, HSPE1, HSPH1, ICAM1, IFI44L, IFNG, IGFLR1, IL2RA, IMPDH2, IRF8, ISG15, ITGB7, ITM2B, IVNS1ABP, JUNB, JUND, KLF2, KLRB1, KLRF1, KLRK1, KNOP1, KPNB1, KRR1, LAGE3, LAIR2, LAPTM5, LARP4, LARS1, LDHA, LIG1, LIM2, LSM4, LST1, LTA, LY6E, MAGOH, MAGOHB, MAPK13, MCM10, MCM3, MCM6, MCM7, MDFIC, MDH2, MICOS13, MIF, MRPL12, MRPL20, MRPL23, MRPL24, MRPL37, MRPL4, MRPL43, MRPL52, MRPL57, MRPS12, MRPS15, MRPS16, MRPS17, MRPS34, MRTO4, MSH6, MT-CO1, MT-ND3, MTHFD1, MTHFD2, MTLN, MX1, MXD4, MYDGF, MYO1F, NAA10, NANS, NAP1L1, NASP, NDFIP2, NDUFAB1, NDUFAF8, NDUFB11, NDUFB2, NDUFB3, NDUFS6, NEDD8, NEK6, NFKB1, NFKB2, NHP2, NIFK, NIT2, NME1, NME2, NOLC1, NOP14, NOP16, NOP56, NOP58, NPM1, NSMCE1, NTMT1, NUCKS1, NUCLEOLIN, NUDC, NUDT1, NUP188, OAZ1, ODC1, ORC6, PA2G4, PAICS, PARK7, PCNA, PDAP1, PDCD5, PDIA6, PDLIM4, PFDN2, PFN1, PHAX, PHB1, PIM3, PKM, PNO1, PNPT1, PNRC1, POLD2, POLR1F, POLR1G, POLR2E, POLR2K, POLR2L, POLR3K, PPA1, PPAN, PPIH, PPP1R14B, PRDX1, PRELID1, PRIM1, PRIM2, PRKDC, PRMT1, PRPF31, PRPF4, PSMA1, PSMA2, PSMA6, PSMA7, PSMB3, PSMB5, PSMB6, PSMB7, PSMB8, PSMC1, PSMC3, PSMC3IP, PSMC5, PSMD13, PSMD6, PSMD8, PSME2, PTMA, PUM3, RAB5IF, RAN, RANBP1, RBM3, RBM8A, RBX1, REL, RFC2, RGS16, RHOG, RIOK1, RNASEH2C, RPA2, RPL12, RPL35, RPL36A, RPL37A, RPLP0, RPP21, RPS17, RPS2, RPS27, RPS6, RPSA, RRP1, RRP7A, RRS1, RSL1D1, RWDD1, S100A4, S100A6, SCOC, SDF2L1, SDF4, SEC11C, SEC61B, SEM1, SERBP1, SET, SF3B4, SIVA1, SKP1, SLBP, SLC25A5, SLC75A1, SLFN5, SLIRP, SLX9, SMC1A, SMC2, SMS, SNRNP25, SNRPA, SNRPA1, SNRPB, SNRPD1, SNRPE, SNRPF, SNRPG, SNU13, SNX6, SRI, SRM, SRSF10, SRSF2, SRSF3, SRSF7, SSBP1, SSR4, STARD4, STIP1, STK17A, STOML2, SUMO1, SUPT16H, SVIP, TAGAP, TIMM10, TIMP1, TIPIN, TMA16, TMEM208, TMPO, TMSB10, TMSB4X, TNFRSF18, TNFRSF1B, TNFRSF4, TNFRSF9, TNFSF10, TOMM40, TOMM5, TPI1, TPM3, TPT1, TRAF1, TUBA1B, TUBB, TXNIP, TYMP, TYMS, TYROBP, UBE2F, UQCC2, UTP11, UTP15, VASP, VCP, VOPP1, WDHD1, WDR4, WDR43, WDR75, XCL1, XRCC5, YBX1, ZBTB32, ZC3H15, ZNF593, ZNRD2

Column: 41375_2023_2074_MOESM3_ESM.xlsx-DEG_CML_co-culture-Supplementary_Table_2_DEGs_between_K562_and_LAMA84_with_and_without_expanded_and_non-expanded_NK_cells_Figure_4
Caption: Supplementary Data 2
Genes (211): ABHD5, ACSM3, ADAR, AHSP, ANTKMT, ANXA2, APOBEC3C, APOBEC3G, APOC1, APOL1, APOL2, APOL6, ARHGAP18, ARL4A, ATF7IP2, B2M, BACC1, BAK1, BAZ1A, BCLAF1, BMX, BST2, BTG1, CALM3, CALR, CCL5, CD24, CD33, CD44, CD47, CD63, CD74, CENPX, CKB, CLEC2B, CLIC2, CPED1, CTNNAL1, CTSL, CTSS, CXCL10, CXCL11, CYP51A1, DCXR, DNAJA1, DNPEP, DRAP1, DTX3L, DYNLL1, EFHD2, EI24, EIF2AK2, EIF4G2, EMP3, ETV7, EZR, FADS1, FAH, FAM178B, FDFT1, FEZ1, FTH1, GADD45A, GALE, GALM, GAMT, GBP1, GBP4, GBP5, GCLM, GDF15, GNLY, GP1BB, GSTK1, GUK1, GYPB, GYPC, H1-2, H2AC25, H3-3A, HBA1, HBA2, HBD, HBE1, HBG1, HBG2, HBZ, HINT1, HLA-B, HLA-C, HLA-E, HMBS, HMGN3, ICAM1, ICAM4, ID1, IER3, IFI27, IFI30, IFI35, IFIT3, IFITM3, IL18BP, IL32, INSIG1, IRF1, IRF9, ISG15, ISG20, ITM2A, ITM2B, JUNB, KRT18, KRT8, LACTB, LAP3, LAPTM4B, LGALS1, LGALS3BP, LTV1, LY6E, MDK, MLLT11, MSRB1, MT-ND6, MT2A, NAMPT, NEXN, NFE2L3, NFKBIA, NMI, NNMT, NUB1, OPTN, P4HB, PARP14, PARP9, PBK, PKM, PLAAT4, PLSCR1, PMAIP1, POMP, PPIF, PPP1R14A, PPP2R5C, PRKCB, PRSS2, PSMA2, PSMA3, PSMA4, PSMA5, PSMA6, PSMB10, PSMB2, PSMB8, PSMB9, PSME1, PSME2, PTP4A3, PTPRC, PYCARD, RAB13, RALA, RARS1, RELB, RNF181, S100A13, S100A6, SAMHD1, SAT1, SCO2, SERPINB6, SLC25A1, SLC27A2, SNCG, SOD2, SP110, SPATC1L, SQSTM1, SRGN, SRSF3, STAT1, TAP1, TAP2, TAPBP, TIMP1, TMC6, TMEM158, TMEM219, TMEM50A, TMSB10, TNFAIP2, TNFRSF9, TNFSF10, TOP2B, TPD52L1, TPST2, TRAFD1, TRIM56, TRIM69, TUBB4B, UBC, UBE2L3, UBE2L6, VAMP8, VIM, VMP1, WARS1, ZC3HAV1, ZNF280D

Column: 41375_2023_2074_MOESM3_ESM.xlsx-DEG_CML_co-culture-Unnamed_7
Caption: Supplementary Data 2
Genes (892): A4GALT, ABHD14B, ABRACL, ACSL4, ACTB, ACTR3, ADAR, ADRM1, AHNAK, AIDA, AIF1, AIG1, AIM2, AKIRIN1, AKR1C1, ALDH1A1, ANGPT1, ANK1, ANKRD10, ANKRD12, ANP32B, ANXA1, ANXA2, ANXA7, APEX1, APLP2, APOBEC3C, APOBEC3G, APOC1, APOC2, APOE, APOL1, APOL2, APOL3, APOL6, ARF3, ARF4, ARHGAP22, ARHGDIA, ARHGDIB, ARID5B, ARL6IP5, ARLN, ARPC1B, ARPC2, ARPC3, ARPC4, ARPC5, ARPP19, ARPP21, ASAH1, ASPM, ATAD2, ATAD5, ATF7IP2, ATOX1, ATP2C1, ATP5F1E, ATP5MK, ATP6V0B, ATP6V0C, ATP6V0E1, ATP6V1E1, B2M, BACH1, BAK1, BCAT1, BCL2L11, BHLHE22, BID, BIRC3, BLVRB, BMP2K, BNIP3, BNIP3L, BOP1, BRCA1, BST2, BTG1, BTG2, BTN3A2, BZW2, C11orf96, C12orf57, C12orf75, C14orf119, C5orf15, C6orf62, CA8, CALCOCO2, CALHM6, CALM3, CALR, CAMLG, CAPZB, CARD16, CARD19, CASP1, CASP4, CASP7, CAST, CAVIN1, CBLB, CBR1, CBX5, CCDC85B, CCDC88A, CCL23, CCL5, CCNB1IP1, CCND3, CCNG1, CCNL1, CCT8, CD24, CD2AP, CD300A, CD3D, CD40, CD47, CD53, CD63, CD69, CD70, CD74, CDC42, CDC42SE2, CDK4, CDKN1A, CDT1, CENPF, CENPV, CENPX, CFAP298, CFD, CFL1, CFLAR, CHCHD10, CHD7, CHMP5, CHORDC1, CHPT1, CIAO2B, CIRSR, CISD2, CITED2, CKAP2, CKB, CLDND1, CLEC11A, CLEC2B, CLIC2, CLNS1A, CLU, CMBL, CMC2, CMPK2, CMTM6, CNTRL, COMT, COPE, COTL1, COX17, COX5A, CPQ, CRTAP, CSDE1, CSF1, CST3, CSTB, CTSB, CTSL, CTSS, CUTA, CXCL10, CXCL11, CXCL8, CXCL9, CYBA, CYCS, CYLD, CYP1B1, DAD1, DARS1, DBI, DCXR, DDB1, DDHD1, DDT, DDX1, DDX46, DDX5, DDX60, DDX60L, DERL1, DES, DESI1, DHFR, DIAPH1, DLAT, DLGAP5, DLK1, DNAJA1, DNAJC1, DNAJC15, DNPEP, DNPH1, DPH3, DPP7, DRAP1, DTX3L, DYNC1H1, DYNLL1, DYNLRB1, DYNLT1, EBPL, ECI2, EDF1, EEF1A1, EEF1B2, EEF1G, EEF2, EFHD2, EGFL7, EGR1, EHD1, EI24, EIF2A, EIF2AK2, EIF2S3, EIF3A, EIF3E, EIF3L, EIF4B, EIF4EBP1, ELL2, ELOB, ELOC, EMC7, ENC1, ENO1, ENOSF1, EPCAM, EPRS1, EPSTI1, ERAP1, ERAP2, EREG, ERP44, ERVK3-1, ESD, ETS2, ETV7, EXOSC8, FABP6, FADS1, FADS2, FAM111A, FAM162A, FAM216A, FAM3C, FAM89A, FANCI, FBL, FBXO5, FDXR, FEZ1, FGF17, FILIP1L, FKBP4, FOS, FTH1, FXYD5, FYTTD1, GABARAPL2, GABRE, GADD45B, GAL, GAPDH, GATA1, GBP1, GBP2, GBP3, GBP4, GBP5, GBP7, GCC2, GCLC, GCLM, GCSAML, GCSH, GDF11, GLRX, GLUL, GMFG, GMNN, GNAS, GNB4, GNL3, GNLY, GOSR2, GPR137, GRINA, GSDMD, GSTO1, GTF2A2, GTF2B, GUK1, GYPC, H1-3, H1-5, H3-3A, H3-3B, H4C3, HADHA, HAPLN3, HBA1, HBA2, HBD, HBE1, HBG2, HBS1L, HBZ, HDAC7, HDC, HELLS, HEMGN, HINT1, HLA-A, HLA-B, HLA-C, HLA-DMA, HLA-DPA1, HLA-DPB1, HLA-DQB1, HLA-DRA, HLA-DRB1, HLA-DRB5, HLA-E, HLTF, HMBOX1, HMGA1, HMGCS1, HMGN3, HNRNPA1, HNRNPD, HNRNPR, HPGD, HPGDS, HPS3, HSPA8, HSPA9, HSPD1, HTATIP2, ICAM1, ICAM4, ID1, IDH2, IDO1, IER3, IER3IP1, IFI16, IFI27, IFI27L2, IFI30, IFI35, IFI44, IFI44L, IFI6, IFIH1, IFIT2, IFIT3, IFITM1, IFITM2, IFITM3, IGFBP2, IGFBP4, IGLL1, IL18BP, IL1B, IL2RG, IL32, IL3RA, IL6, IL6ST, IMPDH2, IPO5, IRF1, IRF2, IRF7, IRF9, ISG15, ISG20, ISOC1, ISYNA1, ITGB2, ITGB3BP, ITGB7, ITM2A, ITM2B, JARID2, JOSD2, JUNB, KAZN, KCNK6, KDM1A, KIF11, KIF20B, KIF5B, KLF6, KRT10, KRT18, KRT8, KRTCAP2, LACTB, LAP3, LAPTM4B, LAPTM5, LARS1, LBR, LCP1, LDHA, LDHB, LEPROTL1, LGALS1, LGALS3BP, LGALS9, LIMD2, LMNA, LMNB1, LPGAT1, LPXN, LRPPRC, LSM1, LUC7L3, LXN, LY6E, LYAR, LYN, MACF1, MACROD1, MACROH2A1, MAD1L1, MAD2L1, MANF, MAP1LC3B, MAP4, MAPK1, MAPRE1, MATK, MBOAT7, MCM3, MCM4, ME1, MED13L, MEF2C, METAP2, METTL26, MIF, MIIP, MINPP1, MKI67, MND1, MOB1A, MOV10, MPIG6B, MRE11, MRPL14, MRPL41, MRPS24, MRPS27, MT-CO2, MT-CO3, MT-ND4, MT1E, MT2A, MTCH1, MVP, MXD1, MYB, MYC, MYDGF, MYL12A, MYL12B, MYL4, MYL6, MZT2A, MZT2B, NAA38, NAMPT, NAPA, NCF1, NCOA3, NCOA7, NDUFA9, NDUFAF3, NDUFS7, NDUFV3, NEXN, NFE2L3, NFIA, NFKB1, NFKB2, NFKBIA, NFKBIZ, NHP2, NINJ1, NIPSNAP2, NKG7, NLRC5, NMD3, NME4, NMI, NMT1, NMU, NOLC1, NOP56, NPC2, NPEPPS, NPM1, NR2F2, NTS, NUB1, NUCLEOLIN, NUDT3, NUSAP1, OAS3, OAZ1, ODC1, OFD1, OGFR, OLA1, OPTN, ORMDL2, OSM, OST4, OTUD5, P4HB, PA2G4, PABPC1, PAFAH1B3, PAICS, PARP1, PARP10, PARP14, PARP9, PCBP2, PCLAF, PCNP, PCYT1A, PDCD4, PDIA3, PDIA6, PDLIM1, PDZD8, PDZK1IP1, PEBP1, PET100, PGK1, PHACTR2, PHF11, PHF3, PHLDA1, PIM1, PIM2, PKM, PLAAT4, PLAUR, PLCG2, PLK2, PLPP1, PLSCR1, PLXNA1, PMAIP1, PML, PMP22, PNRC1, POLD4, POLR1D, POLR2H, POLR2K, POMP, PPA1, PPFIBP1, PPIB, PPIF, PPIP5K2, PPP1CC, PPP1R11, PPP1R12A, PPP1R14A, PPP1R15A, PPP2R3C, PRDX1, PRDX2, PRG2, PRICKLE1, PRIM1, PRKDC, PRMT2, PSAP, PSIP1, PSMA1, PSMA2, PSMA3, PSMA4, PSMA5, PSMA6, PSMA7, PSMB1, PSMB10, PSMB2, PSMB3, PSMB4, PSMB6, PSMB8, PSMB9, PSMC1, PSMC2, PSMC4, PSMC5, PSMD1, PSMD11, PSMD3, PSMD7, PSME1, PSME2, PTMS, PTP4A2, PTPN1, PTPN7, PTTG1, PUS7L, PYCARD, RAB13, RAB18, RAB5IF, RAB9A, RABAC1, RAC1, RACK1, RAD50, RAD51AP1, RASGRP2, RBCK1, RBMX, RBX1, REEP5, RELB, RGS16, RHAG, RHOBTB3, RHOC, RICTOR, RIOX2, RNASEK, RNASET2, RNF130, RNF181, RNF19A, RNF213, ROBO2, RPL10A, RPL12, RPL13A, RPL14, RPL18, RPL21, RPL23, RPL24, RPL26, RPL28, RPL29, RPL3, RPL32, RPL34, RPL37A, RPL4, RPL41, RPL5, RPL6, RPL7, RPL7A, RPL9, RPLP0, RPLP1, RPS11, RPS14, RPS16, RPS18, RPS2, RPS20, RPS21, RPS23, RPS27L, RPS28, RPS3, RPS3A, RPS4X, RPS5, RPS6, RPS7, RPS8, RPSA, RRP36, RSAD2, RSL1D1, RTP4, RYBP, S100A11, S100A13, S100A4, S100A6, S1PR4, SACK1D, SACS, SAMD9, SAMD9L, SAMHD1, SAMSN1, SARAF, SARNP, SAT1, SCD, SCO2, SDCBP, SDF2L1, SEC11C, SEC61B, SELENOK, SELENOS, SEPHS2, SERBP1, SERPINB1, SERPINE1, SFPQ, SH3BGRL3, SH3BP5, SH3GLB1, SHISA5, SLC11A1, SLC20A1, SLC25A21, SLC25A3, SLC25A6, SLC27A5, SLC2A6, SLC35B1, SLC3A2, SLC43A3, SLC7A8, SLFN5, SMAD3, SMAP1, SMARCA2, SMARCC1, SMC1A, SMC4, SMYD3, SNRPA, SNX5, SNX6, SOCS1, SOCS2, SOD2, SOS1, SP100, SP110, SPCS3, SPN, SPPL2A, SQLE, SQOR, SQSTM1, SRA1, SRGN, SRI, SRP14, SRP19, SSR4, SSRP1, ST3GAL4, ST8SIA6, STAM, STAR, STAT1, STAT2, STAT3, STAT5A, STMN1, STOML2, SUPT4H1, SYNJ2, TACC1, TAF9, TAP1, TAP2, TAPBP, TAX1BP1, TBK1, TCERG1, TCN1, TESC, TEX30, TFRC, TGIF1, TGM2, TIMM13, TIMP1, TIMP3, TKT, TMBIM6, TMED10, TMEM167A, TMEM179B, TMEM208, TMEM219, TMEM50A, TMEM98, TMSB10, TMSB4X, TNFAIP2, TNFAIP3, TNFRSF14, TNFRSF9, TNFSF10, TNFSF13B, TNIP1, TNNI3, TNNT1, TOP1, TOP1MT, TOP2A, TPM4, TPR, TPSB2, TPX2, TRAFD1, TRAM1, TRAP1, TRAPPC4, TRAPPC6B, TRIB2, TRIM22, TRIM25, TRIM38, TRIM56, TRIM58, TRIM69, TRMT10C, TSPO, TTC3, TUBA1A, TXN, TXN2, TXNIP, TYMP, TYMS, UBA2, UBASH3B, UBB, UBC, UBE2D3, UBE2H, UBE2L3, UBE2L6, UBE2Z, UBXN4, UFD1, URI1, UROD, USP15, USP18, VAMP8, VCP, VMP1, VPS28, VTN, WARS1, WDR1, XAF1, XRN1, YBX1, YPEL3, ZC3HAV1, ZFP36L2, ZFP91, ZMYND8, ZNF292, ZNF706, ZNFX1, ZRSR2

Column: 41375_2023_2074_MOESM3_ESM.xlsx-DEG_CML_co-culture-Unnamed_14
Caption: Supplementary Data 2
Genes (50): ATF7IP2, B2M, CLEC2B, GBP4, GSTK1, GUK1, H1-2, HBE1, HBG1, HBG2, HLA-B, HLA-C, HLA-E, ID1, IFI27, IFI30, IFI35, IFIT3, IFITM3, IL32, IRF1, ISG15, LAP3, LGALS1, LY6E, MT2A, NFKBIA, NMI, NUB1, OPTN, PARP14, PARP9, PLAAT4, PPP1R14A, PSMB10, PSMB8, PSMB9, PSME1, PSME2, RAB13, SQSTM1, SRGN, STAT1, TAP1, TAP2, TAPBP, TMSB10, TNFSF10, UBE2L6, WARS1

Column: 41375_2023_2074_MOESM3_ESM.xlsx-DEG_CML_co-culture-Unnamed_21
Caption: Supplementary Data 2
Genes (416): ABCF1, ACSL4, ACTB, ACTR3, ADAR, ADRM1, AIG1, AIM2, ANK1, ANP32B, ANXA1, APEX1, APLP2, APOBEC3C, APOBEC3G, APOL1, APOL2, APOL6, ARF3, ARF4, ARHGDIA, ARHGDIB, ARL6IP5, ARPC5, ATP5MK, ATP6V0B, ATP6V1E1, B2M, BEX3, BHLHE22, BID, BIRC3, BLVRB, BNIP3, BNIP3L, BST2, BTG2, BTN3A2, C12orf75, C14orf119, CA8, CALCOCO2, CALM3, CALR, CARD16, CASP1, CASP4, CAST, CAVIN1, CBX5, CCL5, CD164, CD2AP, CD3D, CD47, CD63, CD74, CD82, CDC42, CDC42SE2, CDT1, CENPX, CFD, CFL1, CFLAR, CHCHD10, CHMP4A, CIAO2B, CITED2, CKB, CLDND1, CLEC11A, CLEC2B, CLNS1A, CMTM6, COMT, COTL1, COX5A, CSF1, CST7, CTSL, CTSS, CXCL10, CYCS, CYLD, DARS1, DDT, DDX5, DDX60, DNAJA1, DNAJB11, DNAJC1, DNPH1, DPH3, DRAP1, DTX3L, DYNC1H1, DYNLL1, DYNLRB1, DYNLT1, ECI2, EEF1A1, EEF1B2, EEF2, EFHD2, EGFL7, EI24, EIF1, EIF1B, EIF3E, EIF4B, EIF4EBP1, ENO1, ENOSF1, EPCAM, EPSTI1, EREG, ETS2, ETV7, FADS1, FADS2, FAM13A, FAM162A, FAM216A, FDPS, FEZ1, FLNA, FTH1, GABRE, GAPDH, GBE1, GBP1, GBP2, GBP3, GBP4, GBP5, GCLM, GDF11, GLUL, GMFG, GMPR, GNAS, GPI, GSDMD, GSTO1, GUK1, H3-3B, HAPLN3, HBD, HDAC7, HDC, HLA-A, HLA-B, HLA-C, HLA-DMA, HLA-DPA1, HLA-DPB1, HLA-DRA, HLA-DRB1, HLA-E, HMGN3, HNRNPA1, ICAM1, ID1, IER3, IFI16, IFI27, IFI30, IFI35, IFI6, IFIT3, IFITM2, IFITM3, IGFBP2, IGLL1, IL18BP, IL32, IL3RA, IMPDH2, INSIG1, IRF1, IRF2, IRF9, ISG15, ISG20, ISYNA1, ITGB7, ITM2A, ITM2B, JARID2, JOSD2, JUNB, KCNK6, KIF5B, KLF6, KRTCAP2, LACTB, LAP3, LDHA, LDHB, LEPROTL1, LGALS3BP, LGALS9, LMNA, LMO4, LPXN, LRRC59, LSM1, LTV1, LY6E, LYN, MACROD1, MACROH2A1, MANF, MBOAT7, MEF2C, MGST2, MIF, MIIP, MOB1A, MPIG6B, MRPL14, MRPL41, MT-CO2, MT-CO3, MT-ND4, MT2A, MVP, MYC, MYDGF, MYL12A, MYL12B, MYL6, NAA38, NAMPT, NCF1, NCOA3, NCOA7, NDRG1, NEXN, NFE2L3, NFKBIA, NME4, NMI, NPM1, NUB1, OAZ1, OPTN, ORMDL2, OSM, OST4, OTUD5, P4HA1, P4HB, PABPC1, PARP14, PARP9, PCLAF, PDCD4, PDIA3, PDZD8, PGK1, PHACTR2, PIM1, PIM2, PKLR, PLAAT4, PLAUR, PLSCR1, PMAIP1, POLR1D, POLR2K, POMP, PPIB, PPIP5K2, PPP1R14A, PRDX2, PRKDC, PRMT2, PRR9, PSMA1, PSMA2, PSMA3, PSMA4, PSMA5, PSMA6, PSMA7, PSMB1, PSMB10, PSMB2, PSMB3, PSMB4, PSMB5, PSMB6, PSMB8, PSMB9, PSMC1, PSMC3, PSMC4, PSMD1, PSMD11, PSMD2, PSMD3, PSMD7, PSME1, PSME2, PTP4A2, PTPN1, RAB5IF, RABAC1, RACK1, RBMX, REEP5, RELB, RNASEK, RNF130, RNF181, RNF213, RPL10A, RPL12, RPL13A, RPL14, RPL23, RPL24, RPL26, RPL3, RPL32, RPL34, RPL4, RPL41, RPL5, RPL6, RPL7, RPL7A, RPLP0, RPS14, RPS18, RPS2, RPS3, RPS3A, RPS5, RPS6, RPS8, RPSA, RRP36, RSAD2, S100A4, S1PR4, SAMD9L, SAT1, SCD, SCO2, SDF2L1, SEC61B, SEPHS2, SHMT2, SLC25A6, SLC2A6, SLC3A2, SNF8, SNX5, SNX6, SOCS1, SOS1, SP100, SPN, SQSTM1, SRGN, SRP19, SSR4, ST8SIA6, STAT1, STAT3, STAT5A, STMN1, TACC1, TAP1, TAP2, TAPBP, TAX1BP1, TESC, TEX30, TFRC, TIMP1, TMEM179B, TMEM219, TMEM50A, TMSB10, TNFAIP3, TNFRSF14, TNFRSF9, TNFSF10, TNIP1, TPM4, TPST2, TRAFD1, TRAPPC4, TRAPPC6B, TRIM69, TXN, UBB, UBC, UBE2L3, UBE2L6, UFD1, UROD, VAPA, VCP, VMP1, VPS28, WARS1, XAF1, XRN1, ZFP36L2, ZNF292, ZNF706
